Paper: PMC11026465
Source: Rummagene, which extracts columns of genes from supplementary tables. Genes are given as human symbols even where the study used another organism, and not in the table's order.

Column: 41392_2024_1799_MOESM1_ESM.docx-3-Cytokines_1
Genes (7): CTLA4, TNF, TNFRSF18, FGF2, IL2, PDCD1LG2, IL22

Column: 41392_2024_1799_MOESM1_ESM.docx-3-Cytokines_3
Genes (7): LTA, IL18, IL10, CCL5, IDO1, CD28, IL5

Column: 41392_2024_1799_MOESM1_ESM.docx-3-Cytokines_4
Genes (6): BDNF, CD80, VEGFD, CXCL10, IL13, IFNG

Column: 41392_2024_1799_MOESM1_ESM.docx-3-Cytokines_5
Genes (7): CCL2, IL9, IL4, TNFRSF9, IL7, HGF, EGF
